Paper: PMC9451086
Gene lists read by software from the paper's tables and supplementary files (Rummagene). Names were converted to human gene symbols, whatever the organism studied; row order is not kept.

Column: ppat.1010798.s017.xlsx-S6_FIG_A_left-Unnamed_2; ppat.1010798.s017.xlsx-S6_FIG_A_right-Unnamed_1; ppat.1010798.s017.xlsx-S6_FIG_A_right-Unnamed_7
Caption: Excel spreadsheet containing, in separate sheets, the underlying numerical data and statistical analysis for Figs 1 and 2B, 2D Top, 2D Bottom and 2E, 3A, 3C, 3E and 3F, 5B and 6B, S2, S3, S4, S5, S6A Left, S6A Right, S6D, S7, S8A, S8B, S8C, S12, and S13 Figs.(XLSX)  Click here for additional data file
Genes (7): NFKBIA, CXCL2, TNFAIP2, CCL20, CCL2, CXCL1, TNFAIP3
